Gene lists read by software from the paper's tables and supplementary files (Rummagene). Names were converted to human gene symbols, whatever the organism studied; row order is not kept.

Genes (703): AADACL4, AARD, ABCA6, ABCC8, ABCG5, ABCG8, ABI3, ACACA, ACAN, ACAT2, ACOXL, ADAMTS12, ADAMTS16, ADAMTS17, ADAMTS8, ADAMTS9, ADAMTSL3, ADARB2, ADCY5, ADCY9, ADGB, ADGRB1, ADGRB3, ADGRD1, ADGRE2, ADGRF5, ADRB1, AGBL1, AGXT, AHRR, AIM2, AIRE, AK5, AKAP13, ALK, ALOX5, ALPI, ALPK2, AMPH, AMZ1, ANGPT1, ANK1, ANTXR1, ANXA9, AP3B2, APBA2, APBB1, ARAP1, ARFGEF3, ARHGAP15, ARHGAP26, ARHGEF12, ARHGEF4, ARNT2, ARPP21, ART3, ARTN, ASGR2, ATP1A3, ATP6V1G3, AVP, B3GNT7, BAALC, BAZ2B, BCAR3, BCL11B, BEND7, BEST1, BICC1, BICDL2, BLK, BMERB1, BMP6, BPGM, BPIFB1, BST2, BTNL9, BZW1, C17orf78, C18orf63, C1QB, C1QC, C2orf68, C3orf22, C8A, C8orf34, CA10, CA5A, CACNA1C, CACNA1D, CACNA1E, CACNA2D4, CACNG1, CACNG3, CADM2, CADPS, CAMK2B, CAMTA1, CAPN8, CARD8, CASP7, CATSPERE, CAV3, CBFA2T3, CCDC158, CCDC169, CCDC169-SOHLH2, CCDC179, CCDC180, CCL22, CCL24, CCRL2, CD1D, CD22, CD226, CD6, CD79B, CDC42BPB, CDC42SE2, CDH12, CDH18, CDH22, CDH23, CDH4, CEACAM16, CFAP221, CFAP91, CGREF1, CHRNA3, CHST3, CIB4, CIBAR2, CLEC19A, CLPP, CLPSL1, CLSTN2, CMKLR1, CNR1, CNTN4, CNTN5, COA1, COL15A1, COL20A1, COL23A1, COL26A1, COL4A2, COPS9, CORO2B, CPEB1, CPLX2, CPN2, CPNE4, CPVL, CPXM2, CRABP1, CRB1, CRBN, CRISPLD1, CRYM, CSGALNACT1, CTBP1, CTNNA3, CYLD, DAB1, DAGLA, DCD, DCDC2C, DCHS2, DCLK1, DDC, DELE1, DENND1A, DENND1C, DENND3, DERL1, DHH, DISC1, DLG2, DLG4, DLGAP1, DLGAP2, DMBT1, DNAAF1, DNAH12, DNAH17, DNAH2, DNAI1, DNAJC6, DNASE2, DNMT3L, DNPH1, DOK5, DPEP1, DPF3, DPP6, DPPA5, DRD5, DSCAML1, DST, DTWD2, DUSP15, DYSF, EBF1, ECE2, EDIL3, EHMT2, EMID1, EPB41L3, EPHA5, ERC2, ERCC6L2, ESR1, ESRRG, EXD3, EYS, F13A1, FA2H, FAIM2, FAM131B, FAM13B, FAM184B, FAM20C, FBLN7, FBXL13, FBXL7, FBXL8, FBXO15, FER1L5, FFAR2, FGD5, FGF14, FGF18, FGFR4, FHIP1B, FIMP1, FLI1, FLNC, FMO1, FOXF2, FPGT-TNNI3K, FRMD4A, FYN, GALNT17, GAP43, GAS7, GATA4, GATA5, GBP4, GDF5, GDPD4, GFPT2, GFRA2, GGT7, GH2, GJC3, GLIS1, GLT6D1, GLYAT, GNA12, GNAL, GNG7, GNGT2, GPR142, GPR148, GPR176, GPR179, GPR26, GPR45, GPR63, GPR65, GPRIN2, GPRIN3, GPSM1, GRAMD1B, GRAP2, GREB1, GREM2, GRIA1, GRID1, GRIK2, GRIK3, GRIK4, GRIP2, GRM4, GSG1L, GSTA5, GUCA1A, GUCY2D, GULP1, H1-8, HABP2, HCN4, HECW1, HEXD, HID1, HIVEP1, HK2, HLA-DPA1, HOXA5, HOXB9, HPSE2, HSD3B2, HSF4, HSPA12B, HUNK, IGDCC3, IGDCC4, IGFBPL1, IGLL1, IKZF3, IL1R1, IL21R, ILDR2, INPP5A, IQSEC1, IRAG1, IRF4, IRF5, IRF8, ITGA9, ITGAX, ITGB1BP1, ITGB3, ITIH3, ITK, ITPR1, KALRN, KANK3, KCNAB1, KCNC1, KCND2, KCNH5, KCNH7, KCNJ6, KCNK2, KCNK3, KCNK9, KHDRBS3, KIAA1549, KIAA1549L, KIF17, KIF19, KIF26B, KIRREL3, KLHL3, KLK15, KLK3, KNDC1, KRT23, KRTAP23-1, KRTAP24-1, KRTDAP, KSR2, L1TD1, LAMA2, LAT2, LCN6, LCP1, LDHAL6A, LEUTX, LGI2, LINC02210-CRHR1, LINGO1, LONRF2, LRCH1, LRFN2, LRMDA, LRP1B, LRRC15, LRRC38, LRRC45, LRRC7, LRRC74A, LRRFIP1, LRRIQ4, LRRN1, LRRN2, LTA, MACF1, MACROD2, MAEL, MAPT, MBNL2, MCC, MCTP2, ME3, MED13L, MEIS2, MFAP3L, MGAT4C, MGAT5B, MGST1, MIER1, MLIP, MLPH, MMEL1, MR1, MRGPRE, MRPL42, MTHFD1L, MUC4, MUC7, MVB12A, MYB, MYBPC1, MYH11, MYH4, MYH8, MYL4, MYO16, MYO18B, MYO1D, MYO1E, MYO7B, MYOC, NAA11, NAALAD2, NALCN, NAV2, NCAM1, NCAPD3, NCAPG, NCCRP1, NCKAP5, NDRG4, NDST4, NECAB2, NELL1, NFIX, NFX1, NKG7, NLRC3, NLRP10, NMRK2, NODAL, NPBWR2, NPW, NR6A1, NRG3, NRXN2, ODAD1, ODAD3, OGFOD3, OPCML, OR12D2, OR51B5, OR6M1, OSR2, OTOF, OTOGL, OXNAD1, PABPC3, PACRG, PACRGL, PAG1, PALD1, PARVB, PASK, PAX7, PBOV1, PCK1, PCLO, PCSK6, PDE1C, PDE7B, PDE9A, PDGFD, PDGFRB, PDGFRL, PDZRN3, PEAK3, PHACTR3, PHYHD1, PIEZO2, PITPNM1, PIWIL1, PKNOX2, PLA2G4A, PLCB2, PLG, PLK5, PML, PNLIP, PODN, PODXL2, PPP1R18, PPP1R9A, PPP2R5E, PRDM16, PRDM4, PRF1, PROK1, PROKR1, PROP1, PTH1R, PTH2R, PTPRM, PTPRN2, PTPRO, PTPRQ, PTPRT, PURG, PVALB, PVALEF, PXDN, PYY, RAB6B, RAC3, RAD21L1, RADIL, RARA, RARB, RASA3, RASL10B, RASSF2, RBFOX1, RBFOX3, RBM20, RBP4, RBPMS2, REG3A, RETREG1, RFTN2, RGL3, RGS3, RGS7BP, RIIAD1, RINL, RIT2, RNF150, RNF157, RO60, ROR1, ROS1, RPGRIP1, RPH3A, RTL1, RTP2, RUNX3, RXFP1, RYR2, SACK1E, SALL3, SARDH, SBF2, SBSN, SCARA5, SCD5, SCN11A, SCN5A, SCTR, SCUBE1, SDK1, SEC14L4, SEMA6D, SEPTIN4, SERPINA10, SERPINI1, SEZ6L, SEZ6L2, SH2B2, SH3GL3, SH3RF3, SIDT1, SIGLEC1, SIX3, SKAP1, SLC12A5, SLC16A10, SLC18A2, SLC1A7, SLC22A23, SLC22A8, SLC24A4, SLC2A3, SLC30A2, SLC34A2, SLC38A8, SLC39A14, SLC5A1, SLC6A1, SLC7A14, SLC7A7, SLC9A3, SMARCA2, SMARCC1, SMOC2, SNTG2, SOBP, SORBS2, SORCS1, SORCS2, SPACA4, SPART, SPATA3, SPATA31A6, SPDEF, SPN, SPNS3, SRRM3, SSC5D, SSTR4, ST18, ST6GALNAC3, ST8SIA2, STARD7, STK10, STK17B, STXBP6, SULT4A1, SURF1, SURF2, SV2B, SVOPL, SYNE1, SYT4, TACC2, TAFA5, TBC1D10C, TBC1D26, TBC1D28, TC2N, TCEA2, TCERG1L, TDG, TDRD1, TDRD10, TDRD9, TEKT5, TESPA1, TFAP2B, TGFBR2, THPO, TICAM1, TIMP2, TMC2, TMCO4, TMEFF2, TMEM121B, TMEM150A, TMEM272, TMIGD2, TNFAIP8, TNFRSF13B, TNFRSF8, TNFRSF9, TNN, TNNI3K, TNRC6B, TNXB, TPK1, TRAPPC12, TRAPPC9, TRH, TRIM40, TRIM42, TRPC4, TRPC4AP, TRPM5, TRPM8, TRPS1, TSGA13, TSPAN32, TSPEAR, TTLL6, TTLL7, TTLL9, TTN, UBASH3A, UCHL5, ULBP2, ULK3, UNC5B, USH2A, USP13, USP44, VAV3, VCAN, VEPH1, VPREB1, VWA3B, WDR82, WIPF1, WNK2, WNT11, WSCD1, XCR1, XRCC3, XRN1, XXYLT1, ZBTB46, ZDHHC14, ZFPM2, ZFYVE28, ZMAT4, ZNF114, ZNF135, ZNF212, ZNF354C, ZNF423, ZNF469, ZNF777, ZNF787
Column: ODI-31-137-s006.xlsx-S1-Ensembl_Gene_ID

Genes (704): AADACL4, AARD, ABCA6, ABCC8, ABCG5, ABCG8, ABI3, ACACA, ACAN, ACAT2, ACOXL, ADAMTS12, ADAMTS16, ADAMTS17, ADAMTS8, ADAMTS9, ADAMTSL3, ADARB2, ADCY5, ADCY9, ADGB, ADGRB1, ADGRB3, ADGRD1, ADGRE2, ADGRF5, ADRB1, AGBL1, AGXT, AHRR, AIM2, AIRE, AK5, AKAP13, ALK, ALOX5, ALPI, ALPK2, AMPH, AMZ1, ANGPT1, ANK1, ANTXR1, ANXA9, AP3B2, APBA2, APBB1, ARAP1, ARFGEF3, ARHGAP15, ARHGAP26, ARHGEF12, ARHGEF4, ARNT2, ARPP21, ART3, ARTN, ASGR2, ATP1A3, ATP6V1G3, AVP, B3GNT7, BAALC, BAZ2B, BCAR3, BCL11B, BEND7, BEST1, BICC1, BICDL2, BLK, BMERB1, BMP6, BPGM, BPIFB1, BST2, BTNL9, BZW1, C17orf78, C18orf63, C1QB, C1QC, C2orf68, C3orf22, C8A, C8orf34, CA10, CA5A, CACNA1C, CACNA1D, CACNA1E, CACNA2D4, CACNG1, CACNG3, CADM2, CADPS, CAMK2B, CAMTA1, CAPN8, CARD8, CASP7, CATSPERE, CAV3, CBFA2T3, CCDC158, CCDC169, CCDC169-SOHLH2, CCDC179, CCDC180, CCL22, CCL24, CCRL2, CD1D, CD22, CD226, CD6, CD79B, CDC42BPB, CDC42SE2, CDH12, CDH18, CDH22, CDH23, CDH4, CEACAM16, CFAP221, CFAP91, CGREF1, CHRNA3, CHST3, CIB4, CIBAR2, CLEC19A, CLPP, CLPSL1, CLSTN2, CMKLR1, CNR1, CNTN4, CNTN5, COA1, COL15A1, COL20A1, COL23A1, COL26A1, COL4A2, COPS9, CORO2B, CPEB1, CPLX2, CPN2, CPNE4, CPVL, CPXM2, CRABP1, CRB1, CRBN, CRISPLD1, CRYM, CSGALNACT1, CTBP1, CTNNA3, CYLD, DAB1, DAGLA, DCD, DCDC2C, DCHS2, DCLK1, DDC, DELE1, DENND1A, DENND1C, DENND3, DERL1, DHH, DISC1, DLG2, DLG4, DLGAP1, DLGAP2, DMBT1, DNAAF1, DNAH12, DNAH17, DNAH2, DNAI1, DNAJC6, DNASE2, DNMT3L, DNPH1, DOK5, DPEP1, DPF3, DPP6, DPPA5, DRD5, DSCAML1, DST, DTWD2, DUSP15, DYSF, EBF1, ECE2, EDIL3, EHMT2, EMID1, EPB41L3, EPHA5, ERC2, ERCC6L2, ESR1, ESRRG, EXD3, EYS, F13A1, FA2H, FAIM2, FAM131B, FAM13B, FAM184B, FAM20C, FBLN7, FBXL13, FBXL7, FBXL8, FBXO15, FER1L5, FFAR2, FGD5, FGF14, FGF18, FGFR4, FHIP1B, FIMP1, FLI1, FLNC, FMO1, FOXF2, FPGT-TNNI3K, FRMD4A, FYN, GALNT17, GAP43, GAS7, GATA4, GATA5, GBP4, GDF5, GDPD4, GFPT2, GFRA2, GGT7, GH2, GJC3, GLIS1, GLT6D1, GLYAT, GNA12, GNAL, GNG7, GNGT2, GPR142, GPR148, GPR176, GPR179, GPR26, GPR45, GPR63, GPR65, GPRIN2, GPRIN3, GPSM1, GRAMD1B, GRAP2, GREB1, GREM2, GRIA1, GRID1, GRIK2, GRIK3, GRIK4, GRIP2, GRM4, GSG1L, GSTA5, GUCA1A, GUCY2D, GULP1, H1-8, HABP2, HCN4, HECW1, HEXD, HID1, HIVEP1, HK2, HLA-DPA1, HOXA5, HOXB9, HPSE2, HSD3B2, HSF4, HSPA12B, HUNK, IGDCC3, IGDCC4, IGFBPL1, IGLL1, IKZF3, IL1R1, IL21R, ILDR2, INPP5A, IQSEC1, IRAG1, IRF4, IRF5, IRF8, ITGA9, ITGAX, ITGB1BP1, ITGB3, ITIH3, ITK, ITPR1, KALRN, KANK3, KCNAB1, KCNC1, KCND2, KCNH5, KCNH7, KCNJ6, KCNK2, KCNK3, KCNK9, KHDRBS3, KIAA1549, KIAA1549L, KIF17, KIF19, KIF26B, KIRREL3, KLHL3, KLK15, KLK3, KNDC1, KRT23, KRTAP23-1, KRTAP24-1, KRTDAP, KSR2, L1TD1, LAMA2, LAT2, LCN6, LCP1, LDHAL6A, LEUTX, LGI2, LINC02210-CRHR1, LINGO1, LONRF2, LRCH1, LRFN2, LRMDA, LRP1B, LRRC15, LRRC38, LRRC45, LRRC7, LRRC74A, LRRFIP1, LRRIQ4, LRRN1, LRRN2, LTA, MACF1, MACROD2, MAEL, MAPT, MBNL2, MCC, MCTP2, ME3, MED13L, MEIS2, MFAP3L, MGAT4C, MGAT5B, MGST1, MIER1, MLIP, MLPH, MMEL1, MR1, MRGPRE, MRPL42, MTHFD1L, MUC4, MUC7, MVB12A, MYB, MYBPC1, MYH11, MYH2, MYH4, MYH8, MYL4, MYO16, MYO18B, MYO1D, MYO1E, MYO7B, MYOC, NAA11, NAALAD2, NALCN, NAV2, NCAM1, NCAPD3, NCAPG, NCCRP1, NCKAP5, NDRG4, NDST4, NECAB2, NELL1, NFIX, NFX1, NKG7, NLRC3, NLRP10, NMRK2, NODAL, NPBWR2, NPW, NR6A1, NRG3, NRXN2, ODAD1, ODAD3, OGFOD3, OPCML, OR12D2, OR51B5, OR6M1, OSR2, OTOF, OTOGL, OXNAD1, PABPC3, PACRG, PACRGL, PAG1, PALD1, PARVB, PASK, PAX7, PBOV1, PCK1, PCLO, PCSK6, PDE1C, PDE7B, PDE9A, PDGFD, PDGFRB, PDGFRL, PDZRN3, PEAK3, PHACTR3, PHYHD1, PIEZO2, PITPNM1, PIWIL1, PKNOX2, PLA2G4A, PLCB2, PLG, PLK5, PML, PNLIP, PODN, PODXL2, PPP1R18, PPP1R9A, PPP2R5E, PRDM16, PRDM4, PRF1, PROK1, PROKR1, PROP1, PTH1R, PTH2R, PTPRM, PTPRN2, PTPRO, PTPRQ, PTPRT, PURG, PVALB, PVALEF, PXDN, PYY, RAB6B, RAC3, RAD21L1, RADIL, RARA, RARB, RASA3, RASL10B, RASSF2, RBFOX1, RBFOX3, RBM20, RBP4, RBPMS2, REG3A, RETREG1, RFTN2, RGL3, RGS3, RGS7BP, RIIAD1, RINL, RIT2, RNF150, RNF157, RO60, ROR1, ROS1, RPGRIP1, RPH3A, RTL1, RTP2, RUNX3, RXFP1, RYR2, SACK1E, SALL3, SARDH, SBF2, SBSN, SCARA5, SCD5, SCN11A, SCN5A, SCTR, SCUBE1, SDK1, SEC14L4, SEMA6D, SEPTIN4, SERPINA10, SERPINI1, SEZ6L, SEZ6L2, SH2B2, SH3GL3, SH3RF3, SIDT1, SIGLEC1, SIX3, SKAP1, SLC12A5, SLC16A10, SLC18A2, SLC1A7, SLC22A23, SLC22A8, SLC24A4, SLC2A3, SLC30A2, SLC34A2, SLC38A8, SLC39A14, SLC5A1, SLC6A1, SLC7A14, SLC7A7, SLC9A3, SMARCA2, SMARCC1, SMOC2, SNTG2, SOBP, SORBS2, SORCS1, SORCS2, SPACA4, SPART, SPATA3, SPATA31A6, SPDEF, SPN, SPNS3, SRRM3, SSC5D, SSTR4, ST18, ST6GALNAC3, ST8SIA2, STARD7, STK10, STK17B, STXBP6, SULT4A1, SURF1, SURF2, SV2B, SVOPL, SYNE1, SYT4, TACC2, TAFA5, TBC1D10C, TBC1D26, TBC1D28, TC2N, TCEA2, TCERG1L, TDG, TDRD1, TDRD10, TDRD9, TEKT5, TESPA1, TFAP2B, TGFBR2, THPO, TICAM1, TIMP2, TMC2, TMCO4, TMEFF2, TMEM121B, TMEM150A, TMEM272, TMIGD2, TNFAIP8, TNFRSF13B, TNFRSF8, TNFRSF9, TNN, TNNI3K, TNRC6B, TNXB, TPK1, TRAPPC12, TRAPPC9, TRH, TRIM40, TRIM42, TRPC4, TRPC4AP, TRPM5, TRPM8, TRPS1, TSGA13, TSPAN32, TSPEAR, TTLL6, TTLL7, TTLL9, TTN, UBASH3A, UCHL5, ULBP2, ULK3, UNC5B, USH2A, USP13, USP44, VAV3, VCAN, VEPH1, VPREB1, VWA3B, WDR82, WIPF1, WNK2, WNT11, WSCD1, XCR1, XRCC3, XRN1, XXYLT1, ZBTB46, ZDHHC14, ZFPM2, ZFYVE28, ZMAT4, ZNF114, ZNF135, ZNF212, ZNF354C, ZNF423, ZNF469, ZNF777, ZNF787
Column: ODI-31-137-s006.xlsx-S1-Symbol

Genes (50): ACOXL, ADAMTS8, ADGRF5, AGBL1, ARL15, BRCA2, C3orf22, CAMTA1, CDC42BPB, CPXM2, DNAH2, ERC2, FER1L6, GAL3ST3, IGFBPL1, KIAA1549L, KRTDAP, LCP1, LRFN2, MED13L, MGAT4C, MYO16, PIK3C2B, PKN2, PLAAT4, PLEKHF2, POLR2A, PTPRG, RABEP2, RABGAP1, SASH1, SH3RF1, SLC45A4, SLC9A3, SMPD3, SORCS2, TANGO6, TAOK3, THSD7B, TMC2, TNFRSF9, TNRC6B, TVP23B, UCK2, UVRAG, VTI1A, VWA3B, WWP1, ZNF292, ZNRF2
Column: ODI-31-137-s005.xlsx-tabla_163CpGs-UCSC_RefGene_Name

Genes (87): ACOXL, ADAMTS8, ADGRF5, ADNP, AGBL1, ARL15, ATXN10, BRCA2, C3orf22, CAMTA1, CBFA2T3, CCDC12, CD6, CDC42BPB, CDK13, CPXM2, DENND1C, DNAH2, DNAJC6, ERC2, FER1L6, GAL3ST3, GALNT14, GHRL, GNB1, ICAM2, IGFBPL1, IL21R, ITGAX, KIAA1549L, KIRREL3, KLHL3, KRTDAP, LAT2, LCP1, LRFN2, LZTFL1, MED13L, MEN1, MYO16, NCAM1, NIN, NME7, NUMB, PDE4D, PIK3C2B, PITX2, PKN2, PLEKHF2, PTK2, PTPRF, PTPRG, PTPRJ, RABEP2, RABGAP1, RPA3, SAMD12, SASH1, SCD5, SH3RF1, SHISA4, SLC45A4, SMPD3, SNX5, SORCS2, SPN, TANGO6, TAOK3, TESPA1, TGFBRAP1, THSD7B, TMC2, TMEM117, TMIGD2, TNFRSF9, TNRC6B, TVP23B, UCK2, UMAD1, UVRAG, VTI1A, VWA3B, WWP1, ZNF280D, ZNF292, ZNF423, ZNRF2
Column: ODI-31-137-s007.xlsx-geneInfo_99genes-Ensembl_Gene_ID

Paper: PMC11808169
